Gene lists read by software from the paper's tables and supplementary files (Rummagene). Names were converted to human gene symbols, whatever the organism studied; row order is not kept.

Genes (137): ABCC9, AKR1C1, ASIC4, ATAT1, C1QL4, CACNG2, CAMK2N1, CDH13, CDHR2, CHRM1, CHRNB2, CHRNB3, CLVS1, CNR1, CNTFR, CPNE6, CRH, CTNND2, CXCR4, CYP4A11, DACT1, DCC, DMTN, DNM3, DRD1, DRD2, DRD5, EBF1, ELAVL4, EN1, EPHA6, EPHB1, EPHB3, FGF13, FGF5, FLRT1, GLRA1, GLRB, GNAT3, GNG3, GRIA2, GRIK1, GRIK2, GRIN1, GRIN2B, GRIN2C, GRIN3A, HRH1, HSF4, IL1RAPL1, KCNB1, KCNC1, KCNIP4, KCNJ16, KCNJ2, KCNJ6, KCNK4, KIAA0319, LGI3, LMTK1, LRRTM3, MAPK10, MAPK11, MARCHF1, NCS1, NDRG4, NEGR1, NEUROG2, NKAIN2, NLGN3, NR2F2, NR4A2, NRG1, NRG2, NRXN3, NTN1, OCM, OPCML, OPRL1, OPTN, OR2L2, OR51E2, PAG1, PAK5, PDE4B, PEX5L, PIK3R1, PLCH2, POU2F2, POU4F1, PPARG, PPARGC1A, PRELP, PTPRH, PTPRO, PTPRR, RAPGEF4, RARB, RASGRP3, RGS6, RIMS1, RUFY3, RXFP3, RXRG, S100B, S1PR1, SCN7A, SCN9A, SEZ6L, SHANK1, SHC2, SHOX2, SLC18A3, SLC1A1, SLC1A4, SLC30A4, SLC32A1, SLC40A1, SLC6A5, SLC9A2, SLC9A6, SLIT2, SNAP25, SNAP91, SVOP, TFAP2D, TGFB2, TH, TLX3, TMC2, TMEM130, TPPP, TRPC3, ULK2, WLS, ZEB1, ZEB2
Column: mmc2.xlsx-Table_S1A-Unnamed_83

Genes (140): AKAP6, AKR1C2, ARID5B, ATP9A, ATXN1, CACNG4, CHRM5, CLSTN3, CPE, CPNE6, CRH, CRHBP, CSRNP3, CXCR4, CYP26B1, DCC, DGKI, DPP6, DRD2, ELMO1, EPHB3, FGF9, GAP43, GATA3, GLRA2, GPM6A, GPR6, GPR61, GRIA1, GRIA4, GRIK2, GRIK4, GRIN3A, GRM1, GRM5, GRM7, HCRT, HSPA6, HTR2A, IQSEC3, KCNA2, KCNC1, KCNC2, KCNH3, KCNJ2, KCNJ9, KCNK3, KNCN, LHX1, LHX2, LRRTM1, LRRTM2, MAPK10, MGLL, MMP28, MTSS1, NCAN, NEURL1, NLGN3, NPNT, NR2E1, NR2F1, NRG1, NRXN1, NRXN3, NTN1, OCM, OPRM1, OTP, PAK5, PCP4, PDE11A, PDE4D, PIK3R1, PITX2, PLCE1, PLXNA2, PLXNA4, POU3F2, PPARG, PPP2R5B, PRELP, PTGER3, PTPRE, PTPRM, PTPRN, PTPRO, RAB3A, RAB9B, RARB, RASGRF1, RCAN2, RFX4, RGR, RGS4, RIMS1, ROBO2, RUFY3, RYR3, SCN1A, SCN3B, SEMA3C, SEMA3E, SEMA6D, SGIP1, SHC2, SHC4, SIRT2, SLC18A3, SLC1A2, SLC22A4, SLC30A10, SLC4A10, SLC5A7, SLC6A1, SLC9B2, SLIT2, SMPD1, SNAP25, SNCB, SNPH, SPOCK1, STX1B, SV2B, SYNE1, SYT1, SYT16, TF, TFAP2B, TFAP2D, TH, THRA, TLR9, TUBB4A, ULK2, VAMP2, VAX2, VGF, VHLL, ZFPM2
Column: mmc2.xlsx-Table_S1A-Unnamed_84

Genes (134): ABCA12, APC2, ATXN1, BACE1, CACNG3, CADM1, CBLN1, CCL25, CHRNA2, CLSTN3, CNR1, COL3A1, CPEB3, CRH, CRHBP, CRHR1, CTNNA2, DACT1, DCX, DKK1, DLG2, DMTN, DPP6, DRD1, DRD2, DRD5, ERBB4, FGF1, FRMPD4, GAB2, GATA3, GLRB, GPR12, GRIA2, GRID1, GRIK1, GRIK3, GRIN1, GRM7, GUCY1A1, HBEGF, HCRT, HRH1, IGF1, IL1RAPL1, IRX3, KCNB1, KCNC2, KCNC4, KCNIP4, KCNJ16, KCNJ2, KCNK3, KCNMA1, L1CAM, LMTK1, LMX1B, LRRC24, LSAMP, MANEAL, NAPB, NCALD, NCAN, NCS1, NDRG4, NFASC, NLGN3, NR2E1, NR2F2, NRXN1, NRXN2, NRXN3, NTM, NTN1, OLFM3, OR2L13, P2RX6, PAK3, PCSK2, PIK3R1, PIRT, PLCB1, PLXNA4, PLXNC1, POU3F3, POU4F1, PRKCE, PRKN, PTGER3, PTPRE, PTPRH, PTPRN2, PTPRO, RASGRP3, RELN, RFX4, RGS7, RHCE, S100B, S1PR1, SARM1, SCG2, SCN1A, SCN2A, SCN9A, SEMA3E, SEZ6, SGCD, SHANK1, SHH, SIRT2, SKOR1, SLC1A2, SLC1A3, SLC22A4, SLC6A7, SLC9A6, SLITRK6, SNAP25, SNCA, SPOCK2, SYT4, TENM1, TF, TG, THRA, TMC2, TNR, TRHR, TSC22D3, VAMP2, WLS, WNT7A, ZFPM2
Column: mmc2.xlsx-Table_S1A-Unnamed_85

Genes (130): ACSL6, ATP13A4, BRINP3, CACNG2, CACNG4, CAPN14, CARTPT, CHRNA4, CLSTN2, CNTN1, COMMD3, CPNE6, CRH, CRHBP, CRHR1, CX3CL1, DCC, DNM3, DRD1, DRD2, DRP2, DSCAM, DTX1, EPHA3, EPS8, ERBB4, ESRRB, FGF1, FGF13, FGF14, FGF9, GABRA1, GATA3, GNG3, GPR61, GRIA1, GRIA4, GRIK1, GRIK2, GRIN1, GRIN2B, GRIN3A, HEY1, HS3ST1, KCNA3, KCNC2, KCNC4, KCND3, KCNIP1, KCNIP4, KCNK3, KCNMA1, KCNQ3, KIAA0319, LBX1, LGI3, LMX1A, LRRTM3, LRTM2, MAPK11, NCS1, NDFIP1, NDRG4, NFASC, NRG1, NRG2, NRXN1, NRXN2, OMG, PALM, PALMD, PAX6, PDE4B, PLCB1, PLCL1, PLCXD3, PLXNA2, PLXNA4, POU4F1, PPARG, PROX1, PTGER3, PTPRM, PTPRO, RAB3A, RASGRF1, RASGRP3, RBP4, RELN, RETREG1, ROBO2, S1PR1, SCN2A, SCN2B, SGCG, SHC2, SHOX2, SKOR2, SLC1A2, SLC1A3, SLC1A4, SLC30A8, SLC45A2, SLC6A11, SLC6A17, SNAP91, SNCA, SNCG, SNPH, SYNGR1, TENM4, TFAP2B, TGFB2, TH, TLR10, TNIP3, TNR, TPO, TRHR, TRIM67, TRPC3, TRPC7, UCN, VAMP2, VAX2, WLS, WNT5B, WNT7B, ZEB2, ZFPM2
Column: mmc2.xlsx-Table_S1A-Unnamed_86

Genes (135): ABCA5, ACSL5, AGAP2, AKAP6, ARK2C, ASIC4, CACNG4, CADM1, CD99L2, CEMIP, CEND1, CHRNB2, CLIP3, CNR1, CNTN1, COL3A1, CPEB3, CRHBP, CRHR1, CTNNA2, CX3CL1, DCC, DCX, DLL3, DNM3, DRD2, DRD5, ELMO1, EMX2, EPHA10, ERC2, FLRT1, FLRT3, FRMPD4, FSCN2, GAB2, GABRB1, GDPD5, GFRA1, GPM6A, GPR179, GPR61, GPR68, GRIA2, GRID1, GRIK1, GRIK2, GRIK4, GRIN1, GRIN2B, GRIN2C, HBEGF, HCRT, HTR2A, HTR3B, ILDR2, KCNA4, KCNB2, KCND3, KCNF1, KCNH3, KCNK9, KCNMA1, KCNMB2, KCNS2, LPA, LRRN3, LRRTM1, MAPK11, MARCHF1, MGLL, NDFIP1, NEURL1, NMUR2, NR2E1, NRG1, NRXN1, NRXN3, NTN1, OPCML, PAK6, PCDH17, PDZD7, PEX5L, PID1, PITX2, PLXNA2, PPARG, PRKN, PROX1, PTPRM, PTPRN2, PTPRO, PTPRR, RASGRF1, RASGRP3, RBP4, RELN, RGS6, RIMS1, ROBO2, RPE65, RSAD2, RUFY3, SCN3A, SCN7A, SEPTIN5, SEZ6, SHANK1, SLC30A4, SLC32A1, SLC5A1, SLC7A4, SLC8A1, SLIT1, SLITRK6, SMPD3, SNAP25, SNCG, SPOCK1, SPRED3, SVOP, SYT1, TENM1, TG, THRA, TMOD2, TPBGL, TRH, TRPC3, TRPC7, TSC22D3, VWC2, WNT9B, ZEB1
Column: mmc2.xlsx-Table_S1A-Unnamed_87

Genes (134): ABCC9, ACSL6, ATP6V0E2, BACH2, C2CD2L, CAMK2N1, CEMIP, CHAT, CHRM1, CHRNB3, CLVS1, CNR1, CNTN1, CNTN6, COL3A1, CPE, CPLX2, CRH, CRHR1, CTNND2, DACT1, DCX, DLG2, DLL3, DMTN, DNAJC6, DNER, DRD5, DRP2, DSCAM, EEF1A2, ELMOD1, EMX2, EN1, EPHA3, FGF13, FLRT3, FOXA1, GAB2, GABRB2, GAD1, GLRA3, GPR21, GRIA4, GRIK1, GRIK2, GRIK3, GRIN1, GRIN2C, GRM1, HEY1, HTR2A, HTR5A, IGF1, IL1RAPL1, KCNA2, KCNA6, KCNB1, KCNF1, KCNH1, KCNQ3, KIF26B, L1CAM, LHFPL5, MAPK10, NANOS3, NAPB, NPNT, NRG1, NRN1, NRSN1, NRXN1, OPRM1, PAK5, PALM, PALMD, PAX2, PCDH8, PLA2G5, PLCE1, PLXNA2, PLXNA4, PLXNC1, PNOC, POU3F2, PPP2R5B, PRRX1, PTPRO, PTPRQ, RAB27B, RARB, RASGRP3, RBP4, RELN, RFX4, RRAD, RSAD2, S100B, SCN3B, SCN7A, SEMA3C, SGIP1, SHANK1, SHC2, SHH, SLC10A5, SLC18A3, SLC1A1, SLC30A10, SLC32A1, SLC43A2, SLC4A10, SLC6A1, SLC8A3, SLIT1, SMARCD3, SMPD3, SNAP25, SOX6, SRPX2, SYT4, TGFB2, THRA, TMC2, TNR, TRIM67, TRPC7, VAX2, VGF, VPS9D1, ZEB1, ZEB2, ZNF536, ZNF703
Column: mmc2.xlsx-Table_S1A-Unnamed_88

Genes (129): AKAP6, AMER2, ATP6V0E2, ATXN1, BMP8A, CARTPT, CDH8, CEMIP, CHODL, CHRNA4, CLSTN2, CLSTN3, CNR1, CNTFR, CNTN1, CNTN2, CPEB2, CPLX1, CRHBP, CRHR1, CTNNA2, CTNND2, DGKI, DMRTA2, DNAJC6, DNM3, DRP2, DSCAM, ELAVL4, EN1, EN2, EPHA5, ERBB4, FGF13, FLRT1, GABBR2, GABRA1, GABRG2, GAD2, GLIS3, GRID1, GRIK1, GRIK2, GRIK3, GRIK4, GRIN1, GRIN2B, GRIN3A, GSX1, HBEGF, HCRT, HES5, HEY1, HMX1, IRX3, KCNA3, KCNA6, KCNB1, KCNB2, KCNH1, KCNH3, KCNIP1, KCNJ2, KCNS2, KIAA0319, LMTK1, LRRC4B, MAPK8IP2, NEURL1, NKAIN2, NLGN3, NR2E1, NRG3, NRN1, NRXN1, NSG1, OCM, OLFM3, ONECUT2, PAX3, PIK3R1, PPP3CC, PRKCE, PSD, PTGER3, PTPRR, RASGRF1, RHCE, RIMS1, ROBO2, RPE65, SCN3B, SCRT1, SEMA3C, SEPTIN5, SFTPC, SGIP1, SH3GL2, SHH, SHOX2, SLAMF8, SLC10A5, SLC18A3, SLC1A2, SLC1A4, SLC22A4, SLC30A10, SLC4A10, SLC6A7, SLC9A6, SLC9B2, SLIT1, SNAP91, SNCA, SPNS2, SRCIN1, STMN2, STX1B, STXBP1, TF, TH, TRPC3, TRPM8, TTC3, UCN, ULK2, VAX2, WNT7A, ZEB2
Column: mmc2.xlsx-Table_S1A-Unnamed_89

Genes (126): ACSL6, ATL1, ATP9A, ATXN1, CACNG3, CBLN2, CHD5, CHRM1, CLCN4, CNGA3, CNTFR, COL3A1, CPEB4, CPLX2, CRHR1, CTNND2, DCC, DCTN3, DDC, DLL4, DMTN, DNAJB13, DRD1, DSC1, DTX1, EN2, EPHA5, EPHA8, FOXA1, GABBR2, GABRA2, GATA3, GNAT3, GPM6A, GRIK1, GRIK3, GRIK4, GRIN1, GRIN2B, GRIN2C, GRM5, HBEGF, HCRT, JAKMIP1, JHY, KCNA3, KCNA4, KCNC1, KCNIP1, KCNJ2, KCNJ3, KCNK9, KCNMB2, KIF26B, LGI1, LMTK1, MAPK10, MGLL, NMUR2, NRG1, NRG2, NTM, NTN1, OCM, OLFM3, OLFM4, PAK3, PAX6, PKIA, PLXNA4, PPARG, PPARGC1A, PRKN, PTPRM, PTPRN, PTPRQ, RAB27B, RAB3C, RAI1, RASGRF1, RASGRP3, RIMS1, ROBO2, RRAGB, RSAD2, RXFP3, SCHIP1, SCN1A, SCN9A, SEMA3E, SEMA6D, SEZ6, SFXN3, SGIP1, SH3GL2, SHH, SHOX2, SIX2, SLAMF8, SLC1A3, SLC40A1, SLC45A1, SLC5A1, SLC5A7, SLC6A11, SLC6A7, SLC9A6, SLC9B2, SLITRK3, SMOC1, SNAP91, SNCG, SRGAP3, TENM4, TFAP2B, TNC, TNR, TRPC3, TRPC7, UCN, UGT2B4, ULK2, UNC13C, WNT7A, WNT7B, ZEB1
Column: mmc2.xlsx-Table_S1A-Unnamed_90

Genes (128): ABLIM3, ARID5B, ASIC4, ATP13A4, CACNG2, CD99L2, CHRM2, CHRNB2, CNGB1, CNR1, CPLX1, CPLX2, CRH, CTSS, CX3CL1, CYP26B1, DLL4, DRD1, DRD2, DRD5, DSCAM, DTX1, EEF1A2, EPHA10, EPHA5, EPHB1, ERBB4, FFAR4, FGF9, FLRT1, FSCN2, GABRA3, GAP43, GPR101, GPR179, GRIK2, GRIK4, GRIN1, GRIN2B, GRIN2C, GRIN3A, GRM1, GRM7, HBEGF, HCRT, HRH1, HTR2A, HTR3B, ID4, IGF1, IL22, JHY, KCNA4, KCNA6, KCNC2, KCNIP1, KCNIP4, KCNJ3, KCNJ5, KCNK3, KCNK9, MAPK8IP2, NDFIP1, NEUROG2, NMUR2, NRG1, NRXN1, NTN4, OLFM4, ONECUT1, ONECUT2, PALM, PAX7, PCDH17, PCDHGB6, PCSK1, PEX5L, PLXNA2, PLXNC1, PODXL2, POU3F2, PRKCE, PRRX1, PSD2, PTGER3, PTPRM, PTPRN2, PTPRO, RAI1, RELN, RGS6, RUFY3, RYR3, S100B, SCN9A, SEMA3E, SEZ6, SHANK1, SHH, SHOX2, SIX3, SLC1A4, SLC30A4, SLC32A1, SLC43A2, SLC5A7, SLC7A4, SLC8A1, SNAP25, SNAP91, SORCS3, SST, ST8SIA3, SYNE1, TAS2R19, TENM4, TF, TMC2, TMEM63C, TRHR, UCN, ULK2, UNC13C, VAMP2, VGF, WNT7A, WNT9B, ZEB2
Column: mmc2.xlsx-Table_S1A-Unnamed_91

Genes (126): ABLIM3, AKAP6, ATL1, ATP6V0E2, BARHL2, CACNG4, CARTPT, CCL25, CELF4, CEND1, CHODL, CLVS1, CNGB1, CNR1, CPEB3, CPLX1, CRHBP, CTNND2, CX3CL1, CXCR4, CYP1A1, CYP26B1, DBX1, DCC, DIO3, DRD1, DRD2, DRD5, ELAVL4, EPB41L1, EPHA3, EPHA5, EPHB3, FGF1, FGF13, FOXA1, GABBR2, GABRA4, GAP43, GATA3, GRIK1, GRIK3, GRIN1, GRIN2B, GRIN2C, GRM1, HES5, HOPX, HRH1, HTR2A, IQSEC3, KCNA6, KCNB1, KCNC4, KCNIP1, KCNJ5, KCNJ6, KCNK9, LRRTM2, MAPK11, MMP28, MSTN, NALCN, NANOS2, NCS1, NLGN3, NPNT, NRG2, PBX3, PCDH15, PCDH8, PCDHGA2, PDE1C, PLCB1, PLXNA2, PLXNC1, PODXL2, POU4F1, PRKN, PROX1, PTGER3, PTPN5, PTPRN, PTPRO, PTPRR, RAB3A, RAPGEF4, RARB, RELN, RIMS1, RRAGB, S1PR1, SEMA3E, SEZ6, SHH, SHOX2, SIX3, SKOR2, SLC1A2, SLC30A4, SLC5A1, SLC8A1, SLC8A3, SLIT1, SNCA, SNPH, SOX6, SPOCK1, STXBP1, SVOP, SYBU, SYNPR, SYT1, TBC1D9, TF, TG, TGFB2, TH, TLX1, TRHR, TRIM67, TRPC3, UNC13C, VAX2, WNT7B, ZEB2
Column: mmc2.xlsx-Table_S1A-Unnamed_92

Genes (134): ABCA10, ABCA12, ABLIM3, AGAP2, ARK2C, ATP6V0E2, CDH11, CGA, CHD5, CHRNA4, CLCN4, CNGA3, CNR1, CNTN1, COL3A1, CRHR1, CX3CL1, CXCR4, CYP2E1, DCX, DKK1, DLL3, DLL4, DMTN, DNM3, DRD1, DRD2, DRD5, EBF2, EID2B, ELFN1, EPHA5, EPHB3, ERBB4, FABP7, FAIM2, FAT4, FBLN5, FFAR4, FGF14, FGF5, FGF9, FMN2, FRMPD4, GABBR2, GABRA6, GATA3, GDPD5, GNAO1, GPR83, GRIK4, GRIN1, GRIN2B, GRIN2C, GRM3, GRM7, GUCY1B1, HELT, HOPX, HSPA6, HTR2A, IGF1, IL1RAPL1, KCNA2, KCNB1, KCNC1, KCND3, KCNH1, KCNH3, KCNJ2, KCNJ6, KCNJ9, KCNK9, KCNMA1, KIAA0319, LRRN3, MAPK10, NKAIN3, NPNT, NRG3, NTN1, NTN4, OPTN, PALM2AKAP2, PAX2, PCDH9, PCDHB14, PLXNA4, PLXNC1, POU3F2, POU4F2, PRKCE, PROX1, PTGFR, PTPRN2, PTPRQ, RAB27B, RARB, RASGRF1, RELN, ROBO2, RPE65, RUFY3, RYR3, S100B, SCGN, SEZ6, SHH, SKOR2, SLC1A2, SLC30A10, SLC40A1, SLC6A1, SLC7A9, SLC8A3, SLC9A2, SLC9A6, SNAP25, SNCG, SNPH, SPOCK1, SRGAP3, STMN2, STOML1, SYBU, SYT11, SYT4, TH, TLX3, TRPC3, TTC3, UTS2, VCAM1, ZNF703
Column: mmc2.xlsx-Table_S1A-Unnamed_93

Genes (135): ABCA12, ABCA9, ABCC9, ABLIM2, ACSL6, AKAP6, ATP6V0E2, BCAN, CACNG3, CDH8, CHRNB3, CNGB1, CNR1, CNTN1, CPEB3, CRHR1, DCN, DKK1, DNAH6, DNM3, DRD2, DRD5, DSC1, EPB41L1, EPHA10, EPHA3, EPHA5, EPHA8, EPHB3, EPS8, ERBB4, ERC2, FFAR4, FGF1, FGF13, FGF9, GABRA1, GABRB1, GATA3, GDPD5, GNG2, GRIN1, GRIN2B, GRIN2C, GRM1, GRM5, HBEGF, HSF4, HTR2A, IGF1, IL1RAPL1, ILDR2, ITGB8, KCNA2, KCNB1, KCNC1, KCNC2, KCNF1, KCNJ16, KCNJ2, KCNJ9, KCNK3, KCNMA1, L1CAM, LBX1, LGI1, LIN7B, LMTK1, LRRTM3, MAPK11, MFSD6, NCAN, NCS1, NDRG4, NRG2, NRXN1, NSG2, NYAP1, OCM, ONECUT2, OR2L2, OTP, PALMD, PAX3, PCDHB11, PLA2G5, PLCB1, PLXNC1, POU4F1, PPARGC1A, PPP2R5B, PRDM8, PRSS56, PTGER3, PTPRO, RAB3A, RELN, RSAD2, RUFY3, RXFP3, RYR3, S100B, SARM1, SCGN, SEMA3E, SEMA6D, SFTPC, SGIP1, SH3GL2, SHANK1, SIRT2, SLC10A5, SLC18A3, SLC22A4, SLC32A1, SLC40A1, SLC6A1, SLC6A17, SLC6A7, SLC8A1, SLC9A2, SLC9A6, SLITRK6, SMARCD3, SNCA, SRCIN1, SYT11, TENM1, TGFB2, TLX3, TPO, VCAM1, WNT7A, ZEB2, ZNF536
Column: mmc2.xlsx-Table_S1A-Unnamed_94

Genes (127): ABCA8, ABLIM2, AFF2, ATAT1, ATP13A4, BARHL1, CACNG2, CACNG3, CARTPT, CDH13, CLVS2, CNGA3, COL3A1, CPLX1, CRHR1, CTNNA2, CYP4A11, DCC, DMRTA2, DMTN, DRD1, DRD2, DRD5, DSCAM, DUSP15, EPHA3, EPHB1, ERBB4, FGF13, FGF5, GAB2, GABRA2, GABRB2, GATA3, GLRA1, GPR153, GPR179, GRIK1, GRIN1, GRIN2B, GRIN2C, GRM3, GRM7, HCRT, HTR2A, KCNA2, KCNA3, KCNB1, KCNC1, KCNC2, KCNC4, KCND3, KCNH1, KCNH3, KCNIP4, KCNJ16, KCNK3, KCNMA1, KCNQ3, LMTK1, LRRTM1, MACROD2, MAPK10, MESP1, NALCN, NCS1, NEUROG2, NLGN3, NR4A3, NRG1, NTM, OLFM4, PAK6, PAX6, PCDHB10, PCP4, PEX5L, PLCE1, PNOC, POU3F2, POU4F2, PPP2R5B, PTGER3, PTPRE, RAB3A, RAB6B, RARB, RBP4, RELN, RGR, ROBO2, S1PR1, SCN3B, SCRT1, SEZ6, SFTPC, SHANK1, SIRT2, SLAMF8, SLC18A3, SLC22A4, SLC30A4, SLC30A8, SLC32A1, SLC6A1, SLC6A11, SLC8A3, SLIT1, SLITRK6, SNAP91, SOSTDC1, SPEF2, STXBP1, SV2B, SYNE3, SYT1, TNR, TRH, TRPC3, TRPM8, TUBB4A, ULK2, UTS2, UTS2B, VWC2, WNT7B, ZCCHC18
Column: mmc2.xlsx-Table_S1A-Unnamed_95

Genes (127): ABCC9, APC2, BARHL2, C2CD2L, CACNG2, CACNG4, CAMK2N1, CEND1, CHL1, CNGB1, CPEB3, CPNE6, CTNND2, CX3CL1, DACH1, DCC, DCX, DIRAS2, DLG2, DLL4, DRD2, DRP2, DYNLRB2, EGR3, EPHA10, EPHA5, EPHB3, ERBB4, FGF9, GABRA1, GABRA3, GABRG1, GDF6, GLRA3, GPR153, GRIN1, GRIN2C, GRM7, HRH1, HTR2A, ID4, IGF1, IL1RAPL1, KCNA2, KCNA4, KCNC2, KCNC4, KCND3, KCNH1, KCNIP1, KCNIP4, KCNJ2, KCNK4, KCNMA1, KCNQ3, KIF26B, KY, LHX1, LMTK1, LRRTM2, MLC1, MSTN, NCALD, NCS1, NEUROG2, NMUR2, NOG, NR2F1, NRG1, NRN1, NSG1, OLFM3, ONECUT2, OR2L13, OR51E2, PAK5, PAX7, PCDHB9, PCP4, PEX5L, PIK3R1, PLXNA2, PLXNA4, POU3F2, POU3F3, PRELP, PROK1, PRRX1, PTGER3, PTGFR, PTPN5, PTPRH, PTPRM, RARB, RIMS1, RYR3, SCN1A, SEMA3E, SH3GL2, SHANK1, SHH, SKOR2, SLC17A6, SLC18A3, SLC1A2, SLC1A4, SLC22A4, SLC32A1, SLC7A4, SLC9A2, SLC9A6, SMARCD3, SPEF2, STXBP1, SYT1, SYT16, SYT4, TENM4, TMEM163, TMOD2, TRHR, TRPC7, TSPAN1, UTS2, VAMP2, ZEB1, ZNF365
Column: mmc2.xlsx-Table_S1A-Unnamed_96

Genes (122): ABCC11, ACKR3, AKR1C1, ATAT1, ATP6V0E2, CACNG4, CEMIP, CEND1, CHODL, CNGA3, CNR1, CTNNA2, CXCR4, DDC, DLG2, DRD2, DRD5, DRGX, DSCAM, DTX1, EGR3, EPHA3, EPHA6, EPHA8, ERBB4, FABP7, FOXA1, GAB2, GABRA2, GABRA4, GABRG2, GNAT3, GPR52, GRIN2B, GRIN3A, GRM7, HES5, IGF1, KCNA3, KCNA6, KCND3, KCNF1, KCNH3, KCNIP4, KCNJ3, KCNJ6, KCNQ3, KCNS2, KIFC3, L1CAM, LMX1B, LRRC4B, MAPK10, NCAN, NCS1, NEUROD6, NEUROG2, NR2E1, NRG2, NRG3, NRXN1, OLFM4, OPTN, PBX3, PCDHB6, PCSK2, PLCB1, PLXNA4, PODXL2, POU4F1, PPARGC1A, PRKCE, PROX1, PRRX1, PTGDS, PTGER3, PTPRM, PTPRO, RAB3A, RASGRF1, RELN, RGMB, RGR, RGS6, RIMS1, ROBO2, RPH3A, S1PR1, SCN1A, SCN2A, SCUBE1, SEMA3C, SFTPC, SHANK1, SHOX2, SIX3, SLC1A1, SLC1A2, SLC1A3, SLC30A4, SLC8A1, SNAP25, SNCA, SORCS3, SPEF2, STMN2, STOML1, SV2B, SYNE3, SYT11, SYT4, SYT5, TAC1, TENM4, TF, TLX3, TPBGL, TRPC3, TRPC7, UTS2, WLS, ZEB2
Column: mmc2.xlsx-Table_S1A-Unnamed_97

Genes (121): ACKR1, AKR1C2, APC2, ATAT1, ATP6V0E2, BMP8A, C2CD2L, CACNG3, CACNG4, CALY, CAMK2N1, CDH11, CEMIP, CHAT, CHODL, CLSTN2, CLSTN3, CNR1, CNTN1, CNTN2, CPEB3, CSGALNACT1, CTNND2, CXCR4, DACT1, DLL4, DMRTA2, DRD2, DSCAM, EGR3, EPHA5, EPHB1, ESRRB, FBLN5, FBLN7, FOXP2, GABRA3, GABRA6, GABRG3, GAP43, GLRA1, GLRA3, GNAO1, GPR37L1, GPR61, GRIN3A, GRM5, GRM7, HBEGF, HES5, IL1RAPL1, KCNA4, KCNB1, KCNF1, KCNH1, KCNJ5, KCNMA1, KCNS2, KY, LRRTM2, MAB21L1, NCS1, NEGR1, NMUR2, NSG2, OR2L13, PCDHA6, PDE1A, PDIA2, PID1, PIK3R1, PLXNA4, PLXNC1, POU4F1, POU4F2, PROX1, PTGER3, PTPN5, PTPRN, PTPRN2, RAB3A, RASD1, RASGRF1, RELN, RPE65, RUFY3, S100B, S1PR1, SCN2A, SCN2B, SCN3A, SCN3B, SCRT2, SEMA6D, SFXN3, SHH, SIX2, SKOR2, SLAMF8, SLC17A6, SLC1A2, SLC1A3, SLC1A4, SLC30A4, SLC6A1, SLC6A17, SLC8A3, SNAP25, SNAP91, SNCA, SNCB, SOSTDC1, SYN1, SYT1, TENM4, TNR, TRPC3, UNC13C, VAMP2, WLS, ZEB2
Column: mmc2.xlsx-Table_S1A-Unnamed_98

Genes (117): ACSL5, CACNG2, CALY, CAMK2N1, CBLN2, CHAT, CNGA3, CNR1, CNTN1, COL3A1, CUBN, DCC, DMTN, DNAH6, DNM3, EGR3, ELAVL4, EPHA8, EPHB3, ESRRG, FABP7, FGF13, FLRT3, GABRA1, GABRA4, GABRB1, GABRR1, GATA3, GPM6A, GPR101, GPR68, GRIN1, HCRT, HSPA6, IL1RAPL1, IRX3, KCNA2, KCNA6, KCNC1, KCNC2, KCNC4, KCNH1, KCNH3, KCNJ2, KCNJ6, KCNK4, KCNS2, KIAA0319, KIF26B, LGI1, NEUROG2, NMUR2, NR4A3, NRG2, NYAP1, PCDHA5, PCDHGB6, PDE1C, PLXNC1, POU4F2, PPARG, PRELP, PRKCE, PSD2, PTPRM, PTPRO, RAB27B, RAI1, RARB, RASGRF1, RELN, ROBO2, RRAGB, RUFY3, S1PR1, SARM1, SCN2B, SCN3A, SCN3B, SFXN3, SHANK1, SHC4, SHH, SIRT2, SIX2, SIX3, SLC18A3, SLC1A2, SLC1A3, SLC26A1, SLC4A10, SLC6A1, SLC9A2, SNAP25, SNAP91, SNCA, SNPH, SORCS3, SPRED3, SRPX2, SYBU, SYN1, SYT1, SYT4, TBX2, TF, TLX3, TRIM67, TRPC3, TUBB4A, VAMP2, VCAM1, VHLL, WLS, WNT4, ZBTB16, ZNF536
Column: mmc2.xlsx-Table_S1A-Unnamed_99

Genes (116): ACSL6, AKAP6, AKR1C2, ATAT1, C2CD2L, CACNG2, CAMK2N1, CEMIP, CLSTN3, CNR1, CNTN1, CNTNAP4, CRH, CSPG5, CTNNA2, DKK1, DLG2, DPP6, DPYSL5, DSCAM, EMX2, EPHA5, EPHB1, ERBB4, FABP7, FRMPD4, GABRA2, GABRA6, GABRB2, GATA3, GPR101, HBEGF, HTR2A, IL1RAPL1, IQSEC3, KCNA2, KCNA3, KCNB1, KCNB2, KCNC2, KCNJ16, KCNJ2, KCNJ3, KCNK3, KCNQ3, KIF26B, KIF5A, LHFPL5, LHX1, LMO2, MAPK11, MAPK8IP2, MDGA2, MYT1L, NCAN, NDRG1, NDRG4, NEUROD6, NFASC, NKAIN2, NR2E1, NR2F1, ONECUT2, PCDHA4, PCDHGA2, PCP4, PDE4B, PLCB1, PLXNC1, POU3F2, PPARG, PPARGC1A, PTGER3, PTPRN, PTPRO, PTPRR, RAB3A, RGS7, ROBO2, RUFY3, RXFP3, SCGN, SCN1A, SCN3A, SCN3B, SCN7A, SEMA3C, SEMA6D, SHANK1, SHH, SLC18A3, SLC1A1, SLC1A2, SLC1A3, SLC1A4, SLC26A1, SLC30A4, SLC4A10, SLC8A1, SLC8A3, SNCA, SNCG, SOX1, SYN2, SYT1, SYT4, SYT5, TBX2, TFAP2E, TGFB2, TRIM67, TSPAN1, UNC13C, VAMP2, WNT4, ZEB1
Column: mmc2.xlsx-Table_S1A-Unnamed_100

Genes (115): ACKR1, AKAP6, ANKS1B, ATL1, BRINP3, CARTPT, CDKN2C, CHRM1, CHRNB2, CPEB3, CRHBP, CTNNA2, CTNND2, DCC, DKK1, DLL3, DMTN, DRD1, DRD2, DTX1, EPB41L1, EPHB3, ESRRB, FGF9, GABRA1, GABRA2, GABRA3, GABRB1, GABRG1, GATA3, GFRA1, GLRA1, GPR21, GPR61, GRIN3A, GSG1L, HBEGF, IGF1, INSM1, KCNA4, KCNB1, KCNC1, KCNC4, KCNJ3, KCNJ5, KCNMA1, LGI3, LHX9, LINGO3, LMX1A, MESP1, MGLL, NMUR2, NOG, NR2F2, NR4A3, NTM, PALMD, PCLO, PDE1B, PID1, PLCB1, PLXNA4, POU4F1, PPARG, PROX1, PRRX1, PTGER3, PTGFR, PTPN5, PTPRE, PTPRN2, PTPRQ, PTPRT, RAB6B, ROBO2, ROPN1L, RUFY3, RXRG, S100B, SCN1A, SCN2A, SCN7A, SCRT1, SEMA6D, SEPTIN5, SHANK1, SIRT2, SKOR2, SLC10A5, SLC17A6, SLC1A2, SLC1A3, SLC22A4, SLC5A1, SLC6A1, SLC8A3, SLC9B2, SNPH, SORCS3, SOX1, SOX5, SYN1, SYT1, SYT4, SYT5, TBC1D30, TNR, TRPC3, TRPC7, UNC13C, UTS2, VAMP2, WLS, ZEB2
Column: mmc2.xlsx-Table_S1A-Unnamed_101

Genes (116): ARID5B, ATL1, ATP6V0E2, C2CD2L, CERCAM, CGREF1, CHODL, CHRM2, CLVS1, CNTN6, CPE, CPEB4, CRHR1, CTNND2, CXCR4, CXXC4, DCC, DKK1, DLL3, DMTN, DNAJC6, DNM3, DRD1, DRD2, EGR3, ENPP2, EPHA10, EPHA3, ERBB4, ESRRG, FGF13, FOXD4L1, GABRA1, GABRA2, GABRA4, GABRB2, GABRG2, GABRR1, GDPD5, GLRA2, GLRA3, GPM6A, GPR179, GPR68, GRIN3A, HCRT, IL1RAPL1, KCNA2, KCNA6, KCNC2, KCND3, KCNIP4, KCNJ5, KCNJ6, KCNK4, KCNQ3, LHX5, LRRTM3, MESP1, NDFIP1, NOG, NR4A3, NRG1, NTN4, PCDHB14, PDE11A, PLCB1, PLXNC1, POU4F1, POU4F2, PPARGC1A, PPP2R5B, PTGER3, PTGFR, PTPRN, PTPRQ, RAB3A, RAPGEF4, RASGRF1, RELN, SCN2A, SCN2B, SCN3A, SCN9A, SDC3, SEMA6D, SEPTIN5, SHANK1, SHH, SIRT2, SKOR2, SLC1A3, SLC1A4, SLC39A12, SLC40A1, SLC4A10, SLC6A1, SLC8A1, SLC9B2, SLIT2, SNAP25, SOX5, STMN2, STX1B, STXBP1, SYNE1, SYT1, SYT4, TAC1, TGFB2, TMOD2, TPBGL, TRPC3, TRPC7, UCN, ULK2
Column: mmc2.xlsx-Table_S1A-Unnamed_102

Genes (121): ACSL6, BHLHE22, C1QL4, CACNG4, CARTPT, CEMIP, CHAT, CHRM5, CLSTN3, CNTN2, CPE, CPEB4, CRH, CSPG5, CXCR4, DCX, DDC, DMTN, DRD1, DRD2, DRD5, DRGX, DSCAM, ELAVL4, ENPP2, EPHA3, EPHA8, EPHB1, FGF1, FGF13, FGF14, FGF9, FOXP2, GABRA2, GABRA3, GABRA6, GABRG1, GABRG3, GAD1, GASK1B, GLRB, GNAO1, GNAT3, GPR153, GRIK1, GSTM3, GSX1, HELT, HRH1, IL1RAPL1, IL22, IRX3, KCNA3, KCNB1, KCNC4, KCNF1, KCNIP4, KCNJ2, KCNJ6, KCNJ9, KCNK4, KCNQ3, KCNS2, LBX1, LHFPL5, LHX2, LINGO3, LMTK1, LRRTM1, MAPK8IP2, MGLL, MLC1, MLLT11, NMUR2, NRG2, NRN1, NTN4, OTP, PCDHB11, PCLO, PLXNC1, PPARG, PPP2R5B, PRKCE, PSD2, PTGER3, PTPRH, PTPRN2, RAB27B, RAB3A, RAPGEF4, RBP4, ROBO2, RPH3A, RRAGB, RUFY3, SCN3A, SCN9A, SEMA3E, SEZ6, SHANK1, SHOX2, SKOR2, SLAMF8, SLC16A14, SLC5A1, SLC5A7, SLC6A7, SLC8A3, SMARCD3, SMPD3, SNAP91, SNCA, SORCS3, SRPX2, SYT4, SYT5, TMC2, TNR, TSC22D3, ULK2
Column: mmc2.xlsx-Table_S1A-Unnamed_103

Genes (115): ABCC9, AFF2, ARNT2, CDH22, CHRNA2, CMTM2, CRH, CRHBP, CRYGA, CTNNA2, CX3CL1, DMRTA2, DPP6, DRD2, DRD5, DRGX, DRP2, DSCAM, EBF3, ELAVL4, EPHA3, EPHA5, EPHB1, EPS8, FGF13, FGF14, FGF5, GABRA3, GABRA4, GABRA6, GABRB1, GABRG2, GABRR1, GAD2, GATA3, GLRA1, GLRA3, GNAT3, GNG3, GPM6A, GPR37L1, GRIN1, GRIN2B, HRH1, IRX3, KCNA2, KCNA4, KCNB2, KCNC1, KCND3, KCNH1, KCNJ16, KCNK3, KIF5A, KIFAP3, L1CAM, LMTK1, NEGR1, NLGN3, NMUR2, NR2F1, NRG1, NSG2, PCDHB10, PLXNC1, POU3F2, PPARG, PTPRH, PTPRM, PTPRN2, RAB3A, RAB6C, RAPGEF4, RASGRF1, RELN, ROBO2, RXRG, S100B, SCN7A, SEMA3E, SFXN3, SHANK1, SHH, SIRT2, SIX3, SKOR1, SLC4A10, SLC6A11, SLC8A3, SLIT1, SMPD1, SMPD3, SNAP25, SNAP91, SNCG, SORCS3, STMN2, SV2C, SVOP, SYT5, TAC1, TBX2, TENM1, TENM4, TH, TPBGL, TRH, UNC13C, UTS2, VAMP2, VGF, VHLL, VWC2, ZBTB20, ZEB2
Column: mmc2.xlsx-Table_S1A-Unnamed_104

Genes (111): ACKR1, ASIC4, ATP6V0E2, CARTPT, CHAT, CHL1, CHRM1, CHRNA4, CPEB4, CPNE6, CRHBP, CRHR1, CRYGC, CTNND2, DCC, DDN, DLL3, DMTN, DRD1, DRD2, DRD5, DSCAM, ELAVL4, EMX2, EPHA10, EPHA3, EPHA8, EPHB3, ERBB4, FGF9, GABBR2, GABRA4, GABRA6, GABRB2, GABRG3, GAP43, GDF6, GPC5, GPR37L1, GPR6, GRIN1, GRIN2B, GRIN3A, GRM7, GSX1, HELT, HES7, HTR2A, KCNA3, KCNA6, KCNB1, KCNC2, KCNF1, KCNJ2, KCNK3, KCNMA1, KIAA0319, KIF26B, MGLL, NPNT, NR4A3, NRN1, PCDHB9, PCLO, PLCB1, POU4F1, PRELP, PRKCE, PROX1, PTPRM, PTPRN, PTPRN2, RARB, RASGRF1, RBP4, RGS6, RHCE, RIMS1, ROBO2, RUFY3, RYR3, SCN3B, SEMA3E, SEMA6D, SHC4, SHH, SIRT2, SKOR2, SLC18A3, SLC1A3, SLC30A4, SLC4A10, SLC7A4, SLC8A1, SLC9B2, SMPD1, SNCA, SRCIN1, ST8SIA4, SV2B, SYBU, TAC1, THRA, TMC2, TNR, TRPC3, UNC13C, VAMP2, WNT7A, ZEB1, ZFPM2
Column: mmc2.xlsx-Table_S1A-Unnamed_105

Genes (108): AFF2, APC2, ARNT2, BARHL2, BBS5, BCAN, CACNG4, CADM1, CHAT, CHD5, CHRM2, CHRNB2, CNTNAP4, CRH, CRHR1, CSPG5, CTSS, DCX, DLG2, DMTN, DRD2, DSCAM, EPB41L1, EPHA10, EPHA3, EPHA5, EPHB1, EPS8, ERBB4, FAIM2, FGF1, FGF13, FOXA1, GABRA1, GABRA6, GABRB1, GABRG1, GABRG2, GABRR1, GATA3, GNAT3, GPM6A, GPR12, GRIN1, GRIN2B, GRIN2C, GUCY1A1, HBEGF, KCNA4, KCNB1, KCNC2, KCNC4, KCNH1, KCNIP4, KCNJ3, KCNMA1, KCNQ3, KIF26B, LMO2, LRFN5, LRRN3, MESP1, NCAN, NCKAP1L, NDFIP1, NEUROG2, NRG3, NRXN3, PCDHB6, PCLO, PEX5L, PID1, PLCB1, POU4F2, PROX1, PTGER3, PTPRN2, PTPRO, RAPGEF4, RARB, RASGRF1, RELN, RGS7, ROBO2, RPH3A, S100B, SCN9A, SEZ6, SHANK1, SLC1A4, SLC22A4, SLC30A10, SLC32A1, SLC6A17, SLC8A1, SMPD3, SNCA, SPOCK1, STMN2, SYT1, SYT16, TENM4, TFAP2B, TRIM67, TRPC7, UCN, ULK2, WNT4
Column: mmc2.xlsx-Table_S1A-Unnamed_106

Genes (107): ABCC9, ASIC4, ATAT1, C18orf32, CADM4, CARTPT, CELF4, CEMIP, CHRNB2, CHRNB3, CLSTN2, CPEB2, CPLX2, CRHBP, CXCR4, CYP2E1, DACT1, DKK1, DKK3, DLG2, DMTN, DRD1, DRD5, DTX1, ELAVL4, EPHA10, EPHA3, EPHB3, ERBB4, FAT4, FGF1, FGF14, FGF5, FLRT3, GABRA1, GABRA2, GABRB2, GABRG2, GAD1, GPR21, GRIN2B, GRIN2C, GRM5, GRM7, HBEGF, HEY1, HTR2A, KCNA6, KCNC1, KCND3, KCNH1, KCNJ2, KCNJ5, KCNMB2, KCNQ3, KCNS2, L1CAM, LGI3, MXD1, NDRG4, NEGR1, NPAS3, NR2F1, NSG1, NTM, OPTN, PALMD, PLCD4, PLXNA4, PPP2R5B, PRSS3, PTPRO, RAB3A, RAI1, RAPGEF4, RASGRF1, RBFOX1, RCAN1, RFX4, RUFY3, SARM1, SEMA3E, SEMA6D, SH3GL2, SHC2, SHH, SIX3, SLC1A1, SLC30A4, SLC7A9, SLC8A3, SLC9A6, SMPD1, SNAP25, SNCA, SOX5, STAT4, SYNPR, SYT1, SYT4, TFAP2A, TFAP2B, TGFB2, TMC2, VPS9D1, WNT4, ZEB2
Column: mmc2.xlsx-Table_S1A-Unnamed_107

Genes (110): ABCA5, APC2, ARK2C, ATL1, ATP13A4, ATXN1, BCAN, CCL25, CHRNA4, CHRNB2, CLIP3, CNTN2, CPLX1, CPLX2, CRHR1, CXXC4, DCC, DLG2, DNM3, DRD1, DRD2, DRP2, EPHA3, EPHA5, EPHA8, ERBB4, FGF5, FGF9, FLRT1, FOXA1, GAB2, GABRA2, GABRA3, GABRB1, GABRG1, GABRG3, GAP43, GLRA3, GPR68, GRIK1, GRIK2, GRIN1, GRIN3A, GRM7, HCRT, HOPX, HSPA6, IGF1, KCNA2, KCNB1, KCNC2, KCNF1, KCNJ2, KCNJ3, KCNJ6, KCNMA1, KCNS2, KIAA0319, KIF26B, L1CAM, LBX1, LHFPL5, LIN7B, LMTK1, LRFN5, LRRN2, LRRTM1, MESP1, NCS1, NLGN3, NR2E1, NR4A3, NRXN1, PCDH17, PCDHA6, PEG10, PITPNM3, PLXNA4, PLXNC1, PPARGC1A, PRICKLE2, PROX1, PTGDS, RELN, RFX4, RGR, ROBO2, SEZ6, SHANK1, SHH, SKOR2, SLC1A2, SLC43A2, SLC5A1, SLC8A3, SLC9A2, SLIT2, SNCA, SNCB, SOBP, SPNS2, SPOCK1, SV2B, SVOP, TAC1, TF, TFAP2B, TH, UNC13C, WLS
Column: mmc2.xlsx-Table_S1A-Unnamed_108

Genes (106): ACSL6, AHNAK2, APC2, ARHGAP24, ATL1, BCAN, BHLHE22, CADM1, CAMK2N1, CCL25, CPLX1, CPNE6, CX3CL1, DCX, DMTN, DNM3, DRD1, DRD2, ELAVL4, EPB41L1, EPHA5, EPHA8, EPHB1, EPS8, ESRRB, FGF1, FGF14, FGF9, GABRA1, GABRA4, GABRB2, GABRG2, GABRR1, GATA3, GLRA1, GNAT3, GRIN1, GRIN2B, GRIN3A, HBEGF, HEY1, KCNA3, KCNB1, KCNC1, KCNC4, KCNH1, KCNH3, KCNJ5, KCNJ9, KCNK3, L1CAM, LHFPL5, LHX1, LHX2, MCF2L, NCS1, NDRG4, NKAIN3, NKX1-1, NPNT, NTM, NTN4, OR2L13, PCDHA5, PEX5L, PLCE1, PTGFR, PTPN5, PTPRM, RAB3C, RASGRF1, RASGRP3, RELN, RPH3A, RSAD2, S1PR1, SGCZ, SHANK1, SIRT2, SIX3, SLC18A3, SLC1A3, SLC30A10, SLC32A1, SLC39A12, SLC4A10, SLC8A1, SLC9B2, SLIT1, SLIT2, SNAP91, SNCG, SPNS2, SPOCK1, SRCIN1, SRPX2, TBX2, TENM4, TF, TGFB2, TNC, TPBGL, TRH, TRPC7, WLS, ZFPM2
Column: mmc2.xlsx-Table_S1A-Unnamed_109

Genes (104): ATL1, BRINP3, CEND1, CHRNB3, COMMD3, CRB1, CTNNA2, CX3CL1, DDC, DIO3, DLG2, DMTN, DNER, DRD2, DRD5, EPHA6, EPHA8, EPHB1, EPHB3, ERBB4, ESRRG, FGF1, FGF5, GABRA6, GABRB1, GABRG2, GABRG3, GALNT15, GLRA1, GLRA2, GLRA3, GPR26, GRIN2B, GRM1, GRM7, HBEGF, HES7, IL1RAPL1, JHY, KCNA2, KCNA4, KCNC2, KCNC4, KCND3, KCNIP1, KCNIP4, KCNJ16, KCNJ2, KCNJ6, KCNMA1, LHX2, LMO3, LMTK1, LMX1A, LRRN2, MESP1, NEGR1, NFASC, NLGN3, NPNT, NR2E1, NRXN3, NTN4, PALMD, PCDHA4, PITX2, PLXNC1, PPP3CC, PRELP, PRKCE, PTPRM, RARB, RGS6, RGS7, RIMS1, ROBO2, S1PR1, SCRT1, SELPLG, SEMA6D, SGIP1, SHANK1, SLC1A1, SLC1A2, SLC22A4, SLC39A12, SLC5A7, SLC6A1, SLC6A11, SLC8A3, SLC9A6, SOX6, STX1B, SV2C, SYBU, TAL1, TBC1D30, TGFB2, TMEM8B, TNR, TRPC3, UTS2, WNT7A, ZEB2
Column: mmc2.xlsx-Table_S1A-Unnamed_110

Genes (105): AKR1C1, ATP13A4, ATXN1, CPLX2, CPNE6, CTNND2, CTSS, DACH1, DACT1, DCC, DDN, DMTN, DNER, DPP6, DRD5, EEF1A2, ELAVL4, EPHA5, EPHB1, EPHB3, EPS8, FGF13, FGF9, FSCN2, GABRB1, GABRB2, GABRR1, GAD1, GDPD5, GFRA1, GLRA1, GLRA2, GLRB, GRIN1, GRIN3A, GRM7, HOPX, IL1RAPL1, KCNA3, KCNA6, KCNC4, KCNF1, KCNIP4, KCNJ16, KCNJ3, KCNJ9, KCNK3, KCNK9, LRRC4B, LRRTM2, MAPK11, MESP1, MSTN, NCAN, NCKAP1L, NCS1, NLGN3, NPNT, NR2E1, NRXN1, NTN4, OTP, PLCB1, PLXNC1, PTPRO, RARB, RASGRF1, RBFOX1, RBP4, RFTN2, RGS7, RPH3A, RXFP3, SCGB1A1, SELPLG, SEMA3C, SEMA6D, SEZ6, SHANK1, SHH, SIRT2, SLC1A2, SLC1A4, SLC6A11, SLC8A1, SMPD1, SNAP25, SNAP91, SST, ST8SIA1, ST8SIA2, SV2C, SYNE1, TENM4, TF, TFAP2D, TGFB2, TMEM63C, TNR, TRPC3, TRPC7, UCN, WNT7B, ZEB1, ZNF703
Column: mmc2.xlsx-Table_S1A-Unnamed_111

Genes (97): ABCA10, AKR1C2, ARID5B, CACNG4, CEMIP, CPLX1, CPNE6, CTSS, CXCR4, DCC, DCX, DPP6, DRD1, DRP2, DSCAM, DUSP15, ELAVL4, EPHA3, EPHB1, EPHB3, ERBB4, FAIM2, FBLN5, FFAR4, FGF13, FGF14, FLRT3, FOXA1, GABRB2, GABRG2, GAD2, GAP43, GLRB, GPR162, GPR61, GRIN1, GRM7, HBEGF, HCRT, HELT, HRH1, IGF1, KCNA4, KCNB1, KCND3, KCNH1, KCNH3, KCNIP4, KCNJ16, KCNJ5, KCNMA1, KIRREL3, LGI3, LRRN2, LRRTM2, MSTN, NAPB, NEUROG2, NRG1, NRXN2, NRXN3, NTM, PEX5L, PKIA, PLXNA4, PLXNC1, PPARGC1A, PTPRM, RAB3A, RAB6B, RAPGEF4, RASGRF1, RELN, ROBO2, RXRG, SHANK1, SHC4, SKOR1, SLC1A3, SLC26A1, SLC5A1, SLC6A11, SLC8A3, SLITRK6, SNCB, SRCIN1, STX1B, SYN1, TFAP2B, TH, TNR, ULK2, UTS2, VAX2, VGF, ZCCHC12, ZNF703
Column: mmc2.xlsx-Table_S1A-Unnamed_112

Genes (104): ABCA12, ABCA9, ABCC9, ATP6V0E2, BARHL2, CACNG4, CALY, CAMK2N1, CPEB3, CX3CL1, DNAH7, DNER, DNM3, DRD1, DRD2, DTX1, ELAVL4, ENKUR, EPHA10, EPHA5, EPS8, ERBB4, FFAR4, FGF1, FGF13, FOXA1, GABRA1, GABRG1, GATA3, GFRA1, GPR179, GPR68, GRIK1, GRIN1, HPCA, HTR2A, IL1RAPL1, KCNA6, KCNC1, KCNF1, KCNJ2, KCNJ6, KCNK3, KCNQ3, KIRREL3, L1CAM, LAMB4, LINGO3, LRRC24, NCS1, NDFIP1, NRG1, NRXN1, NRXN3, NTN1, NTNG2, PCDH17, PLCB1, PLCL1, PLXNA4, PLXNC1, PTGER3, PTPRE, PTPRO, RBP4, RCAN1, RCAN2, RELN, RGMB, ROBO2, RPH3A, SEMA3E, SEZ6, SHANK1, SHC2, SHH, SIRT2, SKOR2, SLC18A3, SLC1A1, SLC1A4, SLC22A7, SLC6A7, SLC8A1, SLC9A6, SMPD3, SNAP25, SNCA, SNCG, SOX5, SPNS2, SST, SV2C, SYN2, TENM1, TFAP2A, THRA, TRH, UCN, UTS2, VAMP2, VCAM1, WLS, ZEB2
Column: mmc2.xlsx-Table_S1A-Unnamed_113

Genes (102): ABCA8, AGAP2, APC2, ATP10B, BMP8A, CADM1, CNGB1, CPEB2, CX3CL1, CYP26B1, CYP4A11, DCX, DDN, DKK1, DMTN, DNM3, DRD2, DRD5, EPHA10, EPHB3, ESRRB, FBLN5, FGF13, GABRA2, GABRA6, GABRG2, GDF6, GFRA2, GLRA1, GNG3, GPR162, GPR68, GRIN2B, GRIN3A, HEY1, JHY, KCNB1, KCNC2, KCNH1, KCNJ3, KCNJ9, KCNK4, KCNMA1, KCNS2, KIFAP3, LGI3, LHFPL5, LINGO3, LRRN2, MESP1, MGLL, MLC1, MSTN, NCS1, NDRG4, NRXN1, NRXN2, PDZD7, PPARGC1A, PRKCE, PROX1, PTPRN, RARB, RELN, RFX4, RIMS1, RIT2, ROBO2, SCN3B, SDC3, SEMA3C, SEZ6, SHC2, SHC4, SKOR2, SLC1A2, SLC30A4, SLC4A10, SLC6A7, SLC8A1, SLC8A3, SLITRK6, SNAP25, SNAP91, SPEF2, SPOCK1, STX1B, STXBP1, SVOP, SYN1, SYT1, SYT5, TAC1, TFAP2A, TFAP2B, TGFB2, TRPC3, TTC3, UCN, VGF, VHLL, WNT7A
Column: mmc2.xlsx-Table_S1A-Unnamed_114

Paper: PMC5236011 (part 5 of 14)
